Paper: PMC4113644
Source: Rummagene, which extracts columns of genes from supplementary tables. Genes are given as human symbols even where the study used another organism, and not in the table's order.

Column: etm-08-03-0719.nxml--Unnamed_0
Caption: glucose metabolism and tissue remodeling. The results of the individual parameters are summarized in **Table II**  Quantitative multiplexing protein analysisAnalyteIL-1βIL-2IL-4IL-5IL-6IL-7IL-8IL-10IL-12IL-13IL-17G-CSFIFN-γGM-CSFMCP-1MIP-1βTNF-αAngiopoietin-2FollistatinHGFPDGF-BBPECAM-1VEGFC-peptideGhrelinGIPGLP-1InsulinLeptinPAI-1MMP-1MMP-2MMP-3MMP-7MMP-8MMP-9MMP-12MMP-13
Genes (21): IL13, MMP7, MMP8, IL5, CCL2, MMP12, IL17A, MMP9, IL2, IL4, MMP3, IL10, GIP, IL7, IL6, MMP2, VEGFA, SERPINE1, HGF, PECAM1, MMP13
